Paper: PMC8566729 (part 6 of 8)
Gene lists read by software from the paper's tables and supplementary files (Rummagene). Names were converted to human gene symbols, whatever the organism studied; row order is not kept.

Column: Table_4.xlsx-1255_autism_risk_genes_in_AutDB-Gene_Symbol
Caption: compared whether targets of the differentially expressed miRNAs are enriched for ASD risk genes (**Supplementary Material 4**)  Click here for additional data file
Genes (1246): ICA1, UBE3A, VIP, CLTCL1, ZNF626, CNOT1, GPC4, CCDC91, UBA6, NFIB, CNTNAP5, CSNK1E, ELOVL2, RORB, KHDRBS2, MTOR, EFR3A, PSMD10, FBN1, STAT1, TBC1D5, ACTN4, BRINP1, RFX3, KDM6B, PPP5C, CAMSAP2, MYO9B, MYOCD, WWOX, KMT2C, DLX1, DIP2A, ACTL6B, EIF3G, KCNMA1, CNTNAP2, NEO1, FBXO33, ERBIN, TSN, MSANTD2, KHDRBS3, HNRNPU, UBE3C, LZTR1, PRKCA, SGSH, CCNG1, YWHAE, CDC42BPB, PCDHGA11, ADK, MSX2, USP9X, ARX, COL28A1, CHST5, MYO1A, TERB2, PCDH11X, ACTB, KCND3, PRKD1, GABRA1, RALGAPB, REEP3, SSRP1, AGBL4, ADCY3, TAF1C, PCDHAC1, TOP1, SRCAP, PIK3CA, GTF2I, PTPRT, FAM135B, ETFB, PCDHA11, PJA1, CLASP1, HLA-G, GDA, GRM5, C15orf62, RNF25, APH1A, PHRF1, HNRNPH2, SLC29A4, CNTN3, SH3RF2, XPC, RNF8, HIVEP3, FOXP2, PCCA, GAP43, CD44, MET, STXBP1, BICDL1, SYNJ1, ATRX, EP300, MIB1, ZWILCH, MTF1, DYRK1A, NUP155, THRA, GIGYF2, HECW2, MRTFB, MAGED1, NR1D1, DHX30, CXCR3, ASS1, PAK2, DMPK, PHF2, DLX3, TSPAN17, MBD4, HCN1, SETD2, ZNF407, FBXO40, SMARCA2, PHF7, DOCK10, ARHGAP5, PEBP4, SEZ6L2, ARHGAP32, PALS2, ACE, SLC22A3, DYNC1H1, PTGER3, XRCC6, DIPK2A, SLC16A7, CSNK2A1, PECR, PPP2R5D, TM9SF4, CNOT3, SPAST, MARK1, PCDHA2, TSPOAP1, MBD6, EIF4EBP2, NIPA2, RSRC1, SHOX, PCDHA1, CDH9, DRD2, PACS2, ASH1L, NR2F1, ASAP2, TMEM134, ZNF559, INPP1, ARHGAP33, IL17A, GIGYF1, LAMC3, HNRNPD, ABCA7, MDGA2, MUC12, CNKSR2, CMPK2, LRPPRC, FGFBP3, GSN, CNR2, KCNQ2, RHEB, USP9Y, GALNT10, GRIA1, BTRC, RAB39B, HSD11B1, TBC1D7, GPC6, CHD2, ESR2, PDE1C, CDKN1B, GPX1, SMARCC2, PTEN, GUCY1A2, APBB1, IL16, CIB2, SLCO1B3, RELN, TM4SF20, UBE3B, ARHGAP15, WDR26, TAF1, ZBTB20, POLR3A, SATB1, SEMA3F, SET, KMO, MCM4, RFX7, SEMA5A, PCDHA7, RHOXF1, RASSF5, UBE2H, PAX6, FRG1, CAMK4, TBX22, SMURF1, NIPA1, TBX1, TOMM20, NOS1, NRXN3, DPP6, KMT2A, IMMP2L, SATB2, PRKN, DDC, GAN, CDH13, KIF21B, RNF135, DLL1, ARHGAP11B, FLT1, GALNT13, SAMD11, KDM6A, TTI2, RPS6KA2, SLC7A7, DRD1, ALOX5AP, MCPH1, PTGS2, CACNA1I, NAALADL2, GABRB3, LEP, BBS4, DNAH10, PPP1R9B, SYNE1, GRID1, AGAP2, RNF38, POGZ, ADSS2, GPR85, RNPS1, TUBGCP5, NEXMIF, TSPAN7, HTR3A, DVL3, MYH10, TYR, MBOAT7, PYHIN1, GRID2IP, ST8SIA2, CECR2, UPF3B, CDH22, CRHR2, HUWE1, CLSTN3, CASZ1, AGO2, SUPT16H, KMT5B, FGF14, CHD1, RAI1, HYDIN, ZNF804A, PCDH15, EPHB6, SETD1B, RASD1, MSL3, EIF4G1, SMC1A, DNAH17, CAMK2B, MACROD2, DDX23, WDR93, RIMS1, UNC79, ARID1B, BRWD3, PRKAR1B, EN2, CACNA1H, CD38, P2RX5, PTPRC, GPD2, ZNF18, SLC22A9, SLC1A1, ZNF385B, CACNB1, EHMT1, SLC12A5, POT1, TGM3, ABCA13, ARHGEF10, DDX11, KCND2, KIF14, RB1CC1, HDAC8, CDH10, NLGN3, CACNA1F, SCN9A, LMX1B, KATNAL2, NRCAM, IL1RAPL2, SBF1, CHD7, STX1A, PCDH9, EGR2, DPYSL3, GRIK4, OXT, DDX3X, MYT1L, ADA, NAA15, DLGAP2, SLC33A1, SIN3A, DENR, PDZD4, NOVA2, KDM3B, ZBTB16, PCDHA3, GSK3B, POU3F2, AP1S2, PPP1R1B, SMAD4, PTBP2, KIF1A, KLF16, TEK, CADPS, OPHN1, ITPR1, IL6, RPS6KA3, UNC13A, ERBB4, BRINP3, CYLC2, DLX2, DIXDC1, EXOC3, ASPM, GGNBP2, CAPN12, LRBA, SETDB2, ZSWIM6, SLC6A8, PCDHA8, VIL1, TAFA2, KDM4B, ABAT, TCF4, DEPDC5, TBR1, LRP2BP, PLN, ASMT, SOD1, RIMS3, ROBO2, VAMP2, P4HA2, BCL11A, CIC, PREX1, NR3C2, HS3ST5, NUDCD2, SCN8A, BCKDK, NPAS2, DPP3, LRFN2, KDM4C, ADORA3, HDC, SND1, KCTD13, STAG1, CDKL5, PDE4A, PCM1, AKAP9, TOP3B, SON, GRPR, ELAVL3, TAOK1, DPYD, FOXG1, MYLK, NTNG1, GRIP1, CBLN1, CNTN4, MSR1, MEIS2, CSMD1, ATP2B2, PAH, CMIP, PHF8, MYOZ1, CPZ, ANXA1, TRIP12, RLIM, GNAS, SLC25A39, NIPBL, RPL10, SLC30A5, DIAPH3, ODAD4, NXPH1, DAGLA, MAL, GNA14, DOCK4, SPARCL1, C12orf57, RFX4, FBRSL1, EIF4E, PHF3, DVL1, SLC9A6, PRPF39, CCIN, PGLYRP2, PCDHA10, COP1, FABP5, PAX5, UIMC1, CBS, CLSTN2, GNAI1, DOCK1, CYP27A1, BCORL1, NINL, KNG1, ZC3H4, GLIS1, APBA2, AGO3, MED12, IRF2BPL, FER, GPR37, CPEB4, CD276, DLGAP3, LILRB2, ZMIZ1, LRFN5, CSDE1, SETD1A, MUC4, PLAUR, CNGB3, KDM5C, CSNK1G1, PCDHA9, HOMER1, ADAMTS18, SLC6A3, OPRM1, KDM1B, FABP3, CYFIP1, DLGAP4, PHF21A, LEO1, PCDHA4, SERPINE1, NCOR1, RBMS3, CNTN6, NF1, ELP2, OFD1, MYO1E, SYNGAP1, ADCY5, TBC1D31, DRD3, BRD4, NKX2-2, ADORA2A, PCDH19, PBX1, KCNJ2, SYN1, SRRM4, WASF1, PPP1R3F, RBM27, PDK2, SCFD2, FGF13, SETDB1, ALG6, RAB43, PVALB, OTX1, NSMCE3, KRR1, PHIP, USP45, MBD3, MAPK1, BDNF, FGD1, FEZF2, LAT, DNAH3, GRIK2, PCDHA5, CC2D1A, NELL1, FHIT, VDR, CDK8, GALNT14, SLC25A27, TRIO, DSCAM, PRSS38, VRK3, FGFR2, RAD21L1, MYO5A, SYCE1, DLG1, YEATS2, USP7, AVP, KIF5C, TAF1L, GRM7, ELAVL2, DOCK8, VLDLR, SLC7A3, RALA, SLC25A12, BAZ2B, PSMD12, CAMTA1, AHI1, MAPK12, NRP2, MNT, GAS2, YY1, STXBP5, BRCA2, PRODH, SLC16A3, PAPOLG, CAPRIN1, IL1RAPL1, PLXNB1, PCDHA12, GRIN2A, DYDC1, SRGAP3, SIK1, CNR1, ASTN2, HMGN1, CTNNB1, SLC45A1, UBR5, LRRC7, GRIN2B, NEFL, THAP8, GABRA5, WWP1, TNN, RAPGEF4, CACNA1A, TNRC6B, KIAA1586, ZMYND11, UTRN, NDUFA5, HLA-DPB1, SORCS3, DAPK1, CUL3, USP15, NCOA1, OTUD7A, ATP1A3, TET3, P2RX4, KDM5A, ZNF713, ARID2, MTHFR, NBEA, ZMYM2, GPR139, LRRC4, CHD3, VASH1, CORO1A, HIVEP2, BAIAP2, H2BC11, NAV2, OGT, PSD3, PRUNE2, NACC1, ADNP, RANBP17, KAT6B, NRXN1, SIN3B, FBXO11, DNER, AR, AMT, TCF7L2, SRD5A2, OR52M1, GRIK5, NEGR1, TLK2, CLCN4, NTRK2, FOLH1, BIN1, TFB2M, SYT1, UBR7, ATP1A1, LAS1L, SPEN, PRKD2, WNT1, MTX2, MKX, BTAF1, DAB1, DPP10, GATM, YWHAG, HDAC4, AGMO, CEP41, DYDC2, C4B, GLRA2, DLX6, HRAS, SH3KBP1, IL1R2, NRG1, UBN2, TSC1, CNTNAP4, FCRL6, HNRNPF, HCFC1, SLC9A9, CADM1, DGKK, SLITRK5, GADD45B, CDK19, HLA-DRB1, NTRK3, PLCB1, SLC7A5, PTCHD1, PATJ, MYO5C, IFNG, RIMS2, EP400, KMT2E, FXN, SLC30A3, SH3RF3, SNAP25, ALDH1A3, WNK3, LRP2, CDH8, PCDH8, DOLK, KCNS3, PXDN, NFIA, MBD1, CGNL1, GABRA3, SHANK3, LPL, SLC25A14, SCN2A, PRKDC, RAB2A, TRIM23, TSPAN4, CSNK2B, CNTN5, DUSP15, NR4A2, TAF6, KCNJ10, EPC2, LDB1, MED13L, PPP2R1B, FABP7, DIP2C, KCNK7, PEX7, AGAP1, PARD3B, CLN8, WDFY4, WNT2, MEGF11, ABCA10, PNPLA7, SLC6A4, CIMAP1D, PRR12, FAM47A, GRM4, AGO4, OR1C1, CTNND2, ESRRB, FRK, PHF12, CACNA1B, HTR1B, EXOC6B, HOXA1, HDAC3, ARHGAP24, DEAF1, ATP6V0A2, SUCLG2, ADSL, TCF20, AGTR2, IFNGR1, VPS13B, DNM1L, AMPD1, EXOC6, SNTG2, PITX1, KCNJ15, ACHE, SCN7A, LNPK, NCKAP5L, SCN5A, HLA-A, SYN3, HTR2A, ZNF462, CADPS2, CHRNA7, KATNAL1, SLC22A15, LAMA1, JAKMIP1, CD99L2, CTNNA2, HOXB1, DNAJC19, VSIG4, AUTS2, TBL1X, SLC35A3, THBS1, CLIP2, KIF13B, MAPK3, CTNNA3, NCKAP1, CACNA2D1, AP2S1, ZNF517, TPO, UNC5D, TRAPPC6B, PTK7, SHANK2, SLC1A2, GRM1, TAOK2, AZGP1, CELF4, TERF2, H2AZ1, STYK1, HNRNPUL2, CUL7, CDON, ZNF774, PACS1, WAC, CPT2, DUSP22, MLANA, HNRNPR, ASXL3, SYP, CACNA1E, EMSY, IQGAP3, AFF2, HNRNPK, GRM8, TMEM39B, APC, EPPK1, SCN4A, SMC3, ATXN7, UPB1, EML1, SETD5, TM4SF19, CACNA2D3, SASH1, OCRL, CCNK, EXOC5, SLC35B1, PDCD1, CACNA1D, TPH2, TH, TRAF7, SYNCRIP, DDHD2, RBM8A, FMR1, DAPP1, TECTA, CCSER1, KCNB1, TRAPPC9, INTS6, ACY1, ANK2, DLG2, CELF6, ATP10A, KANSL1, SNX14, ASB14, CX3CR1, JMJD1C, DLG4, APP, CYP11B1, TRPM1, ITGB7, CASK, MBD5, ZNF292, NRXN2, RERE, CHD8, EPHA6, CHMP1A, ADRB2, MCC, METTL26, NUAK1, TANC2, TRPC6, BRSK2, TRIM32, GSTM1, PCDH10, SLC27A4, PON1, KLC2, NR1H2, GPHN, PPM1D, SPTBN1, SPP2, GABRQ, ST7, SMARCA4, KAT2B, OXTR, DMD, MAP1A, DCTN5, SDK1, GRIA2, MTR, DNMT3A, ATRNL1, INTS1, PTPRB, NUP133, ITGB3, PLPPR4, AGAP5, KPTN, HTR7, MED12L, PPFIA1, PPP2CA, HDAC6, DHCR7, SLC24A2, CCT4, DLGAP1, XPO1, PLXNA3, QRICH1, RBFOX1, NLGN1, KCNC1, DGKZ, CTCF, PCDHAC2, ANKS1B, OR2M4, CUX1, HERC2, AHDC1, SYN2, SYAP1, AHNAK, NLGN4X, BCL2, KIT, GRIN1, TBL1XR1, KIZ, CADM2, ZFYVE26, SCP2, ESR1, CACNA1G, SRSF11, HEPACAM, SNX19, GABRA4, GAD1, CHRNB3, ATG7, MYH9, ITSN1, GALNT2, RAB11FIP5, CA6, DMXL2, PRICKLE1, PLCD4, GLO1, CDH11, CHAMP1, FBXO15, DISC1, BRAF, TERT, USH2A, EEF1A2, FRMPD4, CSNK1D, AVPR1B, NSD1, TSC2, PIK3R2, CDK13, TSLIG3C, PINX1, KAT6A, KIRREL3, TNIP2, CHKB, HTR3C, LRP1, RAB19, MAGEL2, NFE2L3, WDFY3, KANK1, ILF2, TRIM33, ARNT2, KRT26, RPP25, CEP290, JARID2, ADARB1, LRRC4C, NTNG2, KIAA0232, SETBP1, KCNQ3, GABRB1, PAFAH1B1, MFRP, EPS8, TRAPPC2L, ZMYND8, HECTD4, MOCOS, MEF2C, LDLR, PCDHA6, IQSEC2, NOS2, GFAP, AFF4, GALNT8, RORA, EXT1, RIT2, CIBAR2, XIRP1, FGA, AMBRA1, GNB1L, F13A1, IGF1, NCAPH2, LIN7B, AGO1, SF3B1, MAP2, ZNF827, CHRM3, TAFA3, SLIT3, ELP4, SNX5, CNTNAP3, MAOB, PTPN11, ARHGEF9, MECP2, BST1, SLC39A11, SOX6, KCNJ12, STK39, ATP8A1, PAFAH1B2, ITGA4, CTTNBP2, NLGN2, MAPT, DDX53, DCUN1D1, SCN1A, ERMN, ZNF548, GOLM2, PLXNA4, RAC1, MEGF10, AVPR1A, UNC80, SMG6, GRIK3, SGSM3, ANKRD17, POLA2, FAT1, SLC4A10, SDC2, DPYSL2, CREBBP, LZTS2, DMWD, SYT3, POU3F3, HLA-B, RGS7, EGR3, UBL7, CHD5, MSRA, PIK3CG, PER1, MAPK8IP2, SLC38A10, SRPRA, VEZF1, CACNB2, ENPP1, DST, PPP3CA, GABRB2, SYT17, CUX2, TMLHE, SNRPN, TBCK, ZSWIM5, EBF3, CACNA1C, YTHDC2, MYH4, KDM5B, PLCD1, SOX5, MSN, FOXP1, NCKAP5, TTN, ANK3, ROBO1, PER2, PDE4B, OR2T10, SHANK1, ALDH5A1, MC4R, SKI, MED13, SLC25A24, NXF1, PHB1, POMT1, BICRA, CCDC88C, PRKCB, GABBR2, SLC6A1, ANKRD11, TNS2, SLC13A4, FGFR1, UPF2, ERG, TMEM231, GRID2, DCC, KCNT1, POMGNT1, TDO2, LRRC1, CAMK2A, MCM6, SYBU, VWA7, ZC3H11A, CHM, NOS1AP, CEP135, EPHB2, BCAS1, NTRK1, GABRG3, NSD2, UBR1, IL17RA, LAMB1, RAD21, PCCB, PCDHA13, TSHZ3, TRRAP, TBC1D23, MEMO1, HDLBP, DCX, PAK1, CARD11, SAE1, SCAF4, FABP4, NLGN4Y, MAOA, DPP4, PRICKLE2, FAN1, MYO16, NFIX, UCN3, TET2, GPRASP2, BIRC6

Column: Table_9.xlsx-hsa-miR-7-5p-578_Validated_target_genes_of_hsa-miR-7-5p_in_miRTarbase; Table_7.xlsx-hsa-miR-7-5p-578_Validated_target_genes_of_hsa-miR-7-5p_in_miRTarbase
Caption: Compared to experimentally validated microRNA-targets based on miRTarBase, each ASD-miRNA targets many genes. miR-**9**  Click here for additional data file
Genes (576): SLC67A2, EHD1, CRLS1, PITPNC1, PARP11, JPH1, MINDY2, OSBPL11, FAM9C, GJC1, POLE3, ILF3, WASF2, CLN3, HMGN4, SERTAD4, CHCHD5, UNC119, SETD1B, SURF6, TMEM38B, LANCL1, TUSC2, TRPA1, BTG2, GNA12, PIK3CG, PNPLA7, RBMS3, IGFBP4, GPR19, CFLAR, CRCP, ZNF655, PAK1, RPS19BP1, RBPJ, ACTN2, EIF5A2, PPIF, TMEM81, ZNF625, TCL1B, RYK, GALNT2, CAPZB, EIF3L, TFRC, LMNB2, TNRC6A, ACOT4, LUC7L2, TBC1D2B, HPCAL1, EHD3, CFAP418, CALM3, RAB3A, POGK, UNC5CL, CANX, SLC25A37, PIK3CB, PDGFC, RBM23, AP3M1, DNAJC27, ZNF264, NDC1, TSN, CDC25B, AKAP1, TRIM14, COXFA4, IGFBP5, NACC1, CCNT2, TNRC6B, GTF3C5, TNP1, NUDCD3, MOCS3, EIF4E, KRTAP4-2, RNF128, ZXDA, STK11, VPS13D, TAGLN, LGALS3BP, CDC42EP4, JADE3, GALNT3, SLC35G1, CHORDC1, RHOXF2B, PHC2, KRTAP4-7, TSC22D4, SPTY2D1, KCNJ14, OR1A1, RNF38, SMARCD1, MYLK, ZNF385A, SMIM9, TIMM50, RAB5IF, GDF5, BCL2, IGF1R, ENSA, VAMP8, UHRF1, ARL15, RAB11FIP5, AKT3, TAF1, C1orf21, GATAD2B, DOCK5, RRAS2, REXO1, CRKL, RFFL, THAP12, SLC75A1, IGSF8, HPS6, CNNM4, REL, CHRNA2, PLPP3, FADD, SCAMP2, IGSF3, EIF4EBP2, RPRD2, HECTD3, IL12RB2, SLIT3, SLC25A15, UBE2A, PDIA3, FYCO1, MAP1B, MYEOV, ASB2, ATF5, ATG9A, SDE2, KLF4, HNRNPU, FBLN5, ALG9, HELLS, DEFA5, SGPL1, ZNF557, TGM2, OSBPL8, RDH16, ZNF106, KCNH2, LLPH, FNDC4, EFHD2, GFRA1, ALDH3B2, POTED, TRIM47, GRB2, DAZAP2, TRMT13, ZC3H4, SLC35A5, CAGE1, VPS4A, DCAF7, LSM12, DTYMK, SLC26A3, GRINA, BTLA, GGCX, CKS2, RIOX2, ZP3, MAPK9, FAM114A1, ENPP6, XIAP, RNF183, NREP, UBXN2B, UBE2D4, BAX, SNAP29, DUS1L, AKR7A2, DCTD, DDI2, MARCKSL1, DNAJC5, UBQLN4, TOP2A, APLP2, HTRA4, PLEKHB1, PRRT3, TIMCC, ZBTB22, KRT7, SLC39A11, SERPINB5, NRSN2, ZDHHC3, PRDM8, ZYX, RBM17, RNF41, HDLBP, KIAA1143, DNTTIP2, LSM3, CRIM1, ADCY9, NRAS, ATXN1, PPIP5K2, HOXC12, WNT8B, TPGS2, CLK3, DRC2, HAP1, C11orf24, LHX6, GRAMD1A, DUSP18, FOXK2, EIF2S3, SDHC, BCAT1, FAM89B, PIGH, FLNA, HOXB3, MRPL10, ATP1B3, SULT1B1, PA2G4, DSC2, KMT5A, FICD, TM2D2, MEF2D, SPATA2, HOXB5, FOS, WDR45, GFI1, CANT1, MAZ, PTK7, ARMCX6, TET2, C10orf105, NDFIP2, CNOT8, SRSF1, MYC, SLC25A23, ZNF275, MS4A4A, LUZP1, NXT2, KRT80, ROR1, POLE4, PCED1B, SSPN, PPP1R11, MPDU1, ANXA11, ZNF507, TCOF1, DNAJC11, BCKDK, CBX7, WFS1, SPTSSB, GLT8D2, EIF2AK1, ILF2, TLR4, ZNF805, RSU1, LCE1E, RAD54L2, ZNF460, NAV1, FXR1, UBE2R2, ADO, EGFR, PPRC1, CASP9, MIF4GD, CNTNAP2, RAB32, PMP2, GIT1, ZIC5, KPNB1, AUP1, SKP2, MAP2K2, TMEM43, ARG1, SLC6A9, LAMC2, NFYA, ICOSLG, COLEC12, SRM, HOXA3, SERP1, CTDSP1, GPR20, ALG3, RAF1, IRS1, GPAA1, CDC37, USP31, HSPBP1, RBSN, ASXL1, TMEM69, GDNF, ARHGEF12, SLC25A39, ALG14, JARID2, ST3GAL5, KRTAP11-1, SAMSN1, TGOLN2, GATA6, SECISBP2L, SLC7A5, SHISA5, PPP2R1B, KEAP1, HRH2, SLC25A44, MICALL1, YY1, LDHD, CACNG5, PRDM6, DCAF17, AGPAT1, ARMC10, PTK2, ZCCHC14, TMEM98, MSH3, SH3BP4, CNN3, IDH3A, BCL2L12, SERTAD2, TAPBP, CPNE2, SLPI, RWDD1, TMEM97, MPLKIP, POLR2E, CCNE1, PLEC, CAPN2, ENTPD6, TSEN34, SSX1, MATR3, SUSD6, COMMD7, SP7, CLEC4G, ANKRD36, BCL9L, SLC52A2, GLS, NIPAL3, C5orf22, CACNG7, CXCL5, SNAPIN, CYB561A3, PNISR, UBE2Z, TMEM236, ALDH3A2, DCAF12, SLC5A3, ZNF436, NSD1, UBE3C, GBF1, RELA, OPA3, NR1H2, INTU, TMED10, ZNF555, LCE1B, TANGO2, TRIR, XPR1, YOD1, CRTC3, NCR3LG1, SLFN11, SRGAP2, IDE, SULT1C2, TFPI, ANKRD31, CHP1, SIRT2, TMEM134, IPO7, RALA, SUPT4H1, PACS1, CAPN15, DNALI1, CHAMP1, FGF1, PFN2, BMPR2, ABCC1, CORO6, GAN, RCC2, PSME3, RPS3A, GLDN, TPP1, TAF8, PNMA2, TRIM8, CAMK2D, ANGPTL3, SNCA, MRAS, E2F2, SOCS2, RUSC1, SIGLEC14, PLAGL2, RNF11, ACTC1, VPS26A, GINS1, SOD2, KIF24, SSU72, KCNK13, AP1M1, MGLL, MIER2, TMUB2, SRPK1, IL21R, DBNL, PTP4A2, ATF7IP2, KIF16B, CHD9, SLC29A2, LRRC59, TAF4, RNF114, MYH15, NBL1, SERTAD3, CUL5, SEMA6D, VDAC1, SLC61A1, LITAF, SNX29, PIK3R3, DUSP23, C17orf78, MAS1L, PIK3CD, GOLPH3L, CAPZA1, ATXN3, BCCIP, STK40, DNAJC10, KPNA6, CRTAP, C3orf38, NCEH1, TSKU, AGK, LYPD3, CBS, RHBDF2, PLEKHH1, LRP6, IRS2, OAS2, PDE4D, GLO1, PAX6, MEPCE, ACVR1B, TMED2, EXOC3, PHF10, SCARB2, LYPLA2, CAV1, AKAP11, KIF5B, FRS2, PTAR1, ALDH1A3, ERI2, HYCC2, RSPRY1, PMEPA1, EXOSC2, C19orf12, KCNJ10, PRDX1, SZRD1, TTLL12, SQSTM1, EMID1, SIGMAR1, ARF4, ERCC8, TRAM2, PURB, CALU, XRCC2, TEX261, PAPPA, RPL15, ADAMTS17, ZNF365, IFNE, SETD7, RGS5, TJAP1, XRCC5, TMEM106B, CKAP4, PALS1, PARP1, GRIN2D, YARS1, SLC71A2, TNFAIP2, DHCR7, ZFAND4

Column: Table_9.xlsx-hsa-miR-7-5p-44_Autism_risk_genes_in_salivary_gland
Caption: Compared to experimentally validated microRNA-targets based on miRTarBase, each ASD-miRNA targets many genes. miR-**9**  Click here for additional data file
Genes (44): RBMS3, PACS1, PTK7, EXOC3, JARID2, RNF38, TSN, SLC25A39, ZC3H4, ALDH1A3, BCKDK, NSD1, ILF2, TNRC6B, EIF4EBP2, TAF1, GALNT2, SETD1B, CBS, MYLK, YY1, TET2, SLIT3, HDLBP, CHAMP1, PPP2R1B, PIK3CG, RAB11FIP5, SLC39A11, PNPLA7, NR1H2, NACC1, EIF4E, RALA, TMEM134, UBE3C, GLO1, KCNJ10, BCL2, GAN, SLC7A5, HNRNPU, PAK1, DHCR7

Column: Table_9.xlsx-hsa-miR-32-5p-565_Validated_target_genes_of_hsa-miR-32-5p_in_miRTarbase
Caption: Compared to experimentally validated microRNA-targets based on miRTarBase, each ASD-miRNA targets many genes. miR-**9**  Click here for additional data file
Genes (564): MFF, NUS1, RBL2, PRMT5, SMAD7, HP1BP3, MTF1, CPEB3, ZNF267, GTF2A1, TNRC6B, DNAJC27, MYO1D, CAPZB, BMAL2, TESK1, KIFBP, TAF8, YWHAH, GOLGA8A, AGMAT, ZNF17, GRAMD2B, CFAP263, REXO1, ZDHHC21, HMGA2, RBM28, ANKIB1, SYBU, CDK5R1, RNF4, GCNT3, SPCS3, USP21, CDC27, RNF44, QSER1, GUF1, LONRF3, ARRDC4, KMT5B, WRNIP1, APOBEC3F, ZNRF3, PIP5K1C, POFUT4, GATA6, GOLGA3, GM2A, ALG14, ZNF264, LHFPL2, PRXL2C, RRN3, ATF7IP, PTGER4, FKBP14, PPCS, SELENOT, DST, SLC39A6, GALNT7, ZNF317, PAFAH1B1, OTUD7B, TENT4B, PUS7, NEO1, FBXO28, FLCN, UBE2Z, ZNF98, HYCC2, NFATC2IP, KLHL15, E2F3, BTBD2, BTG2, DNAJC30, CHST1, UBE2Q2, TLR3, IRGQ, GNAQ, TMEM184B, PGAM4, ZXDA, TPPP, CYTH2, ZHX1, NCAPG2, TXNDC15, MOAP1, ENTHD1, C5orf24, NSF, ORAI2, NIBAN1, TENT4A, UBXN4, MED19, UCK2, DYNC1LI2, GATAD2B, LETM1, C1orf35, ACAA1, UGDH, ZC3HAV1L, TOB2, CD2AP, CREB5, ZNF354B, SNN, GOLGA8B, BCL11B, ITGAV, PURG, DUSP10, ZNF417, ACTC1, TEX2, USP45, TNPO1, GFPT2, ZSCAN12, PTEN, ERGIC2, PELP1, TRAM2, COX20, ERBIN, RBM27, TXLNA, CCDC171, CLN8, H3-5, PPIC, CYRIA, PHTF2, UQCRFS1, UGP2, SLC9A1, CASKIN1, NR3C1, CPEB4, MYLIP, ZDHHC24, RSBN1, MED29, ZNF492, NFYB, MIER3, RNF141, ITPRID2, MRPS21, ZBTB8B, DDIT4, IFITM1, PLXNA3, CLTA, MPP7, UVRAG, IKZF2, FKBP9, PAXIP1, NHSL1, CASD1, DDI2, GEMIN2, AKAP10, MTMR10, ARID1B, G3BP2, TBC1D8, CD69, DSC3, POFUT3, ITGB8, CNOT4, CD226, BAZ2B, FXR1, BCL2L11, CNNM4, KIAA1958, TSPAN31, INCENP, RP2, KIF5B, PLEKHA1, CIC, GULP1, CYP20A1, SOX4, CPTP, PRRG4, MKNK2, CD180, ASAP1, DUSP5, RLIM, SH2B3, PPP1R3D, DENND4B, C2orf69, FAR1, TMEM33, SHCBP1, G2E3, ZNF383, BCAT1, DNAJB9, TMF1, PARD6B, KLHL14, DBT, POLQ, MFN1, SLC7A11, SRFBP1, SPOCK2, HOXA13, SCAF11, SLC33A1, VCPKMT, CDC5L, C1GALT1C1, MRPL19, ASGR2, KLHL18, GOLGA4, KATNIP, SGPP1, TENT5A, JOSD1, SESN3, ANP32E, RAD51, SLC25A16, ZNF598, BLTP1, ZNF594, DAB2IP, RBPJ, RPLP1, SPATA2, LCOR, ATOX1, OSBPL8, LIN54, AGTPBP1, IKZF4, TULP4, EDEM1, ESRP1, CNIH1, FASLG, ABCF2, TMEM239, SOX11, SERTAD3, FAM91A1, GGCX, EVI5, ATOSA, HAT1, MIS12, SLC7A1, TATDN3, PHLPP2, LIN7C, EPM2AIP1, ZNF772, PNO1, PPP1R37, OPA3, PEAK1, ZNF224, FOXN2, GXYLT1, MCL1, OTULIN, CARD6, NUGGC, PCMTD1, ZNF460, EDRF1, GIT2, ATP2A2, SNRPD1, KLHL27, SETD7, NLRP9, NECAP1, TRIM36, AP5Z1, BAK1, ZNF695, SHE, HMGCR, ZNF75A, NARF, PIK3CD, CPEB2, OTUD3, MAP2K4, KAT2B, TMEM41A, ZIC5, ARPIN-AP3S2, REV3L, ZNF607, SPATS2L, MTMR1, RPL24, DAND5, SZRD1, C21orf91, DOCK9, RPRD2, ZFYVE21, DSTYK, MFHAS1, CCNE2, SBNO2, YIPF4, VHLL, PSMD5, GAA, PRCP, WDR81, TECPR2, FBXW7, NEFL, ZNF24, USP28, CCNB1, PRPS1, MUC21, SRPRA, PSME3, MYCBP, EIF5A2, PGPEP1, SLC10A7, KIF1B, RAB3D, NKAP, HBS1L, TANK, TACC1, SIK1, CNEP1R1, KCNC4, DNAJB12, SNX10, BCL11A, SETD5, GID4, NUCKS1, PITPNA, MDM2, TSC1, LILRA2, OSMR, MBD2, RAB8B, RAB7B, FCHO2, OR2A4, PPP1R12C, ITGA6, FMN1, ZNF157, NEMP1, MAP1B, XPR1, LAX1, MPP1, ATP7A, AURKA, SMU1, NUP43, VMA21, CIDEC, BICD2, CDC6, BPTF, ATP2B4, EIF4EBP2, SLC37A3, SMARCA5, MEF2D, SLX4, STAT2, TWIST1, PRRC2B, KIAA1586, F11R, PER2, ATXN1, RHPN2, SERTAD2, VDAC2, ZFP62, CEP20, MRPL17, PKNOX1, MRS2, REL, ARGLU1, DYNLT3, PCBD2, AEN, ZNF277, ARGFX, XRN1, C11orf24, PAX9, SLC45A3, FZD6, STYX, BRMS1L, INSIG1, CAD, TRMT2B, MCOLN2, PBLD, PTGR3, ZNF430, CTDSPL, FAM135A, TRIO, ZNF721, PTPRJ, RPL23, LAMP2, BMPR1A, MYO5A, ICAM1, PMEPA1, SYNJ1, GLYR1, SMG1, HECTD1, SMAD6, RBFOX2, NF2, SLC39A14, GRAMD1B, RNF103, NPTN, SASH1, RGS17, PAWR, RANBP6, EIF1, CCDC186, PCTP, IL6ST, MAN2A1, GRAMD4, ZFC3H1, DDX3X, BMPR2, NOL4L, PIK3AP1, IBTK, TMEM44, FBXW2, CREB3L2, SPRYD4, GTF2E1, DENND2C, HIVEP1, ZNF398, MYZAP, ZNF850, SLC25A36, BMP8A, FNIP1, ZBTB34, SAMD8, SGK3, C17orf75, RBMS2, ADAM10, MCF2L2, WASL, NUFIP2, MIA3, MRO, KLHL42, GOLGA8J, FKBP1A, TWF1, DUS2, BLTP3A, CCT6A, NRAS, BCAT2, ARF1, EIF4EBP1, AMD1, RPL9, ITM2B, MRPS16, FNDC3B, TRAF3, ZDHHC5, IFT22, TOB1, CDK16, PDZD8, XKR7, GAN, SUPT7L, MED7, ELOA, CNOT2, KLF4, ARFGEF2, UBE2W, CYP2C19, MAST3, VPS4B, HOXC8, SH3PXD2A, KLHDC10, SLC12A5, C6orf62, ZNF134, AGBL5, EARS2, TOR4A, SLC25A32, COG3, TOR1B, ITPR1, APPL1, CRKL, H3-3B, FGF2, EID2B, TNFRSF13C, PRPF40A, TIRAP, AP3S2, PAIP1, CCSER2, EXOC5, ANO8, B4GALT7, TEF, PTAR1, RAD21, VPS54, RPE65, MORC3, NPY4R, GPBP1L1, PTGES2

Column: Table_9.xlsx-hsa-miR-32-5p-38_Autism_risk_genes_in_salivary_gland
Caption: Compared to experimentally validated microRNA-targets based on miRTarBase, each ASD-miRNA targets many genes. miR-**9**  Click here for additional data file
Genes (38): PLXNA3, DDX3X, USP45, SIK1, RAD21, BCL11A, TSC1, SLC33A1, CPEB4, CIC, ARID1B, KMT5B, SRPRA, SLC12A5, ERBIN, MTF1, RLIM, SASH1, EIF4EBP2, NEO1, TNRC6B, KIAA1586, SYNJ1, PER2, SYBU, PAFAH1B1, ITPR1, DST, BAZ2B, PTEN, RBM27, EXOC5, CLN8, GAN, TRIO, MYO5A, KAT2B, SETD5

Column: Table_9.xlsx-hsa-miR-140-3p-224_Validated_target_genes_of_hsa-miR-140-3p_in_miRTarbase
Caption: Compared to experimentally validated microRNA-targets based on miRTarBase, each ASD-miRNA targets many genes. miR-**9**  Click here for additional data file
Genes (221): LYRM2, SLC7A5, INTS14, CTDSPL2, AP5Z1, ZNF423, TBC1D15, WEE1, PEDS1, ERRFI1, UBTF, TMEM109, ATP8A1, CASP10, FURIN, FAM3D, NFASC, GDF15, PSMG1, PEDS1-UBE2V1, STUM, SNTB2, NRIP1, SLC23A1, KIAA0040, NCKAP1L, CLIP1, SENP3, TNPO2, FPGS, CLDND1, GLMP, MYO6, TNPO1, ERCC1, SPATA13, ZNF207, CDCA4, EBPL, DNAJC9, BCL2L2-PABPN1, DAZAP2, EPB41, AP3S2, VASH1, DDA1, BCAT1, KLF9, ZBTB21, SKI, DRAXIN, SERINC3, CADM1, IPPK, DDAH1, ARPIN-AP3S2, PITPNB, ACVR2B, ORMDL3, MAPK8, AHCY, TUBA1B, PALD1, NRF1, PXDC1, MAX, FDFT1, THRA, HEATR5B, HMGN1, WDR26, ERAP2, XPOT, PABPN1, MYL12A, NANOS1, ATP8B1, ESF1, GJB7, ADGRL1, CLDN7, FANCA, TRIM31, STC2, BOD1, UBE2V1, MOBP, IBTK, TPI1, SCD5, IER3IP1, ZBTB40, CCDC198, ZDHHC23, VKORC1L1, USP14, PITPNC1, ZER1, GDNF, GAPVD1, ITGA10, PPP1R15A, FAU, TMEM236, KIF5A, HNRNPA2B1, ADARB1, RPS24, SLC2A5, FOXK1, TTLL12, ZBTB22, KHDC4, MLXIP, MICB, NUFIP2, GPR180, ATP6AP2, SLC39A10, ZNF431, DDI2, HMGN2, KIF21A, CDC25A, SUZ12, CBX8, GPRIN2, CRY2, SLC24A4, RPL22, CHRDL1, BRMS1L, USP46, CBX6, SETD5, MTARC1, NFYA, TADA3, GFPT1, ZNF490, SS18, TTC39C, LAMP2, COMMD2, MAP3K3, LRPAP1, PLCL1, GGT7, SLC16A10, CNN2, FYRD1, METRNL, NUP50, CDK6, RPRD1A, POLR1G, TMBIM6, MKKS, GPC1, PSAT1, GRAMD4, ZNF518B, ABL2, TMED7-TICAM2, FN1, TRPC4, SERTAD4, AP2M1, CDCA8, SLC1A4, MKNK2, CD38, MARCKSL1, AIFM2, UCK2, BTG2, NWD1, MAP10, LRRC20, UBE2C, RACGAP1, ZNF460, GCNT3, AMFR, ATXN1, NUDT21, RAB31, KCNMB1, SLC30A3, CAPN1, CXCL6, NEBL, CORO7, IFTAP, CABLES1, SHANK3, ARID5B, TMED10, PRXL2B, EMC8, PDS5A, ANKRD12, IL17REL, POM121, C3orf52, MAMLD1, MTDH, EVX2, ARHGAP42, CAPZA1, PCYOX1, KSR1, ACER2, EPRS1, TENT5B, ITGA6, COL4A1, FSTL3, ESR2, CAPN15, GUK1

Column: Table_9.xlsx-hsa-miR-140-3p-13_Autism_risk_genes_in_salivary_gland
Caption: Compared to experimentally validated microRNA-targets based on miRTarBase, each ASD-miRNA targets many genes. miR-**9**  Click here for additional data file
Genes (13): THRA, ATP8A1, SETD5, ESR2, WDR26, VASH1, CADM1, SLC7A5, SHANK3, ADARB1, SKI, CD38, HMGN1

Column: Table_9.xlsx-hsa-miR-628-5p-51_Validated_target_genes_of_hsa-miR-628-5p_in_miRTarbase
Caption: Compared to experimentally validated microRNA-targets based on miRTarBase, each ASD-miRNA targets many genes. miR-**9**  Click here for additional data file
Genes (51): HLA-G, MBNL1, GBP6, MAOB, SEC14L4, ARID1A, SLFN12L, POTEM, TTYH1, FOXE1, UBXN2B, PDGFRA, TRIM41, TFAP2A, ENTHD1, ABRA, RBM27, CHD9, FDXR, EIF4H, ZNF12, PLSCR1, STK25, SEMA3D, SSR1, IRAK4, PLEKHM1, ZNF256, RTTN, NELFE, FEN1, ZNF326, CSTF1, ZNF264, SREK1IP1, GMEB2, POU3F3, SMYD2, TOMM20, CRCP, CTPS2, ACADSB, VPS52, COLEC10, LYN, CLIC5, IRS1, BICD2, UBE2D4, POTEG, KIAA0408

Column: Table_7.xlsx-hsa-miR-146a-5p-202_Validated_target_genes_of_hsa-miR-146a-5p_in_miRTarbase
Caption: microRNAs that have the greatest number of validated ASD risk gene targets (Table 1, **Supplementary Materials 7**)  Click here for additional data file
Genes (200): ARL8A, SOX2, MRPL10, ITGBL1, CXCL12, ZNF738, BRCA1, BTN2A2, IFIT3, STAT1, WASF2, HORMAD2, RSAD2, SPATS2L, MRPS30, ST6GAL2, EPSTI1, RARB, CASP7, SFRP1, RGS13, PACS2, POU3F1, CCDC6, MTA2, OLFML2A, RHOA, FANCF, HSPA1A, LFNG, PA2G4, IFITM1, DECR1, MFSD6, NOS1, ATP13A3, SLC10A3, LIMD2, TLR2, MT-CO2, STON2, GPRIN2, SNTG2, EDEM3, BRWD1, ZNF117, USP48, IFIT1, IL1RAP, IFITM3, ACTBL2, SERBP1, RNF11, CARD10, CDKN1A, KDM6B, MTUS2, BGLAP, AKAP8, CPM, ZNF629, IFI44L, PLEKHG5, ROBO1, AVL9, ISG15, CYBRD1, SMN1, SHCBP1, CFH, MICAL2, RAC1, TRIM22, TMT1A, RUFY2, COPA, MSC, GRAP2, MBD4, ESD, LSM4, NFKB1, NMI, CCL5, SMAD2, IL36R, SPP1, KCTD15, ALG10B, CCND2, PPP1R11, FADD, NACC1, EGFR, NUMB, UMPS, TLR4, BRCA2, TGFB1, PPP1R1C, TRAF6, BCL2A1, IRAK1, COPS8, CYTIP, NOTCH1, FAF1, GIMAP4, SLPI, NSL1, CDKN3, LRP2, SRPRB, CXCR4, NFAT5, PARD6B, UHRF1, SERPINA4, OASL, CCDC83, IL6, SYT12, ELAVL1, OSBPL1A, IFIT5, FAS, ENTPD5, FOS, MKRN2, IRAK2, RHOBTB3, DGCR6L, IRF7, CCND1, HOXD10, MYO6, TMEM167A, L1CAM, RHO, PTGES2, ZNF292, BCLAF1, ATG9A, PMAIP1, ERBB4, IFI27, PLAUR, ICAM1, HAAO, NOTCH2, MOSMO, GPM6B, KDM2B, ELP2, CXCL8, ROCK1, IFI44, SMAD4, TMEM101, PRKCE, SERTAD2, BCL7B, TMEM214, RAB2B, UTP15, C1orf21, SAMD9L, ITGB2, PPWD1, CD80, MAN1C1, SQSTM1, DUSP1, KIF22, TMPRSS5, CD300LB, WSB2, PTGS2, ZNF260, GXYLT2, LAMC2, CCNA2, LBR, TLL1, MX2, CNOT6L, MIF, SIKE1, LIN52, SOS1, MYLK, RGS9BP, CCR9, TLCD5, S100A12, MPP2, MDN1, FANCM, CDC73, CD40LG

Column: Table_7.xlsx-hsa-miR-146a-5p-19_Autism_risk_genes_in_brain
Caption: microRNAs that have the greatest number of validated ASD risk gene targets (Table 1, **Supplementary Materials 7**)  Click here for additional data file
Genes (19): PACS2, KDM6B, BRCA2, MBD4, IL6, SMAD4, ELP2, NACC1, RAC1, ZNF292, NOS1, ERBB4, LRP2, PTGS2, ROBO1, PLAUR, MYLK, STAT1, SNTG2
